Paper: PMC13813419 (part 3 of 4)
Source: Rummagene, which extracts columns of genes from supplementary tables. Genes are given as human symbols even where the study used another organism, and not in the table's order.

Column: 13073_2026_1752_MOESM7_ESM.xlsx-PD-Gene
Genes (1914): A2M, ABCA1, ABCA5, ABCA7, ABCB1, ABCB6, ABCC2, ABCC8, ABL1, ACACA, ACAD8, ACAD9, ACE, ACE2, ACHE, ACMSD, ACO1, ACO2, ACOT7, ACP3, ACSBG1, ACTB, ACTBL2, ACTG1, ACTG2, ADA, ADAM10, ADAM17, ADAMTSL1, ADARB2, ADCY5, ADCYAP1, ADCYAP1R1, ADGRB1, ADH1B, ADH1C, ADH4, ADH7, ADI1, ADIPOQ, ADORA1, ADORA2A, ADRB2, AFDN, AFF1, AFF2, AGAP1, AGER, AGFG1, AGO2, AGT, AGTR1, AHR, AHSA1, AIF1, AIFM1, AIMP2, AKR1A1, AKR1B1, AKT1, ALAD, ALB, ALDH1A1, ALDH2, ALOX5, AMBRA1, AMFR, AMIGO2, ANG, ANGPT1, ANGPT2, ANK1, ANK2, ANKHD1, ANKK1, ANKRD50, ANO3, ANXA5, AOC1, APAF1, APBB1, APC, APEX1, APH1B, APLN, APLNR, APOA1, APOB, APOC3, APOD, APOE, APP, APRT, AQP1, AQP4, AQP9, AR, ARC, ARF3, ARFGAP1, ARFGEF1, ARG1, ARID2, ARIH1, ARL6IP5, ARPC3, ARR3, ARRB1, ARSA, ASAH1, ASAP1, ASAP2, ASCL1, ASIC2, ASIP, ASPSCR1, ASXL1, ATAD1, ATF2, ATF4, ATG12, ATG13, ATG16L1, ATG5, ATG7, ATM, ATN1, ATOX1, ATP13A2, ATP13A4, ATP1A3, ATP1B4, ATP2C1, ATP5F1B, ATP6AP2, ATP7A, ATR, ATXN10, ATXN2, ATXN3, ATXN8, AVP, AXIN1, AXIN2, B3GALT4, B3GAT1, B4GALNT1, BACE1, BACE2, BAG1, BAG3, BAG5, BAP1, BAX, BCHE, BCKDK, BCL2, BCL2L1, BCL2L11, BCR, BDNF, BECN1, BGLAP, BIN1, BIN3, BMAL1, BMAL2, BMI1, BMP2, BMS1, BMX, BNIP3L, BORCS7, BPIFA2, BRAF, BRCC3, BRINP1, BST1, BUB1B-PAK6, C19orf12, C1R, C4A, C4B, C4B_2, C9orf72, CA12, CA2, CA8, CAB39L, CACNA1A, CACNG5, CACUL1, CACYBP, CADPS2, CALB1, CALB2, CALCA, CALCOCO2, CALCR, CALD1, CALR, CAPN1, CARD16, CASK, CASP1, CASP3, CASP6, CASP7, CASP8, CASP9, CASR, CASS4, CAST, CAT, CAV1, CAV2, CBLIF, CBLL2, CBS, CCDC154, CCDC62, CCDC82, CCK, CCKAR, CCKBR, CCL2, CCL26, CCL3, CCL5, CCN2, CCN6, CCND3, CCR2, CCR3, CCR5, CCR7, CD14, CD180, CD19, CD200, CD200R1, CD24, CD28, CD2AP, CD34, CD36, CD38, CD44, CD47, CD55, CD59, CD69, CDA, CDC42, CDCP2, CDH8, CDK1, CDK5, CDK5R1, CDK6, CDKL5, CDKN1A, CDKN1B, CDKN2A, CDKN2D, CDNF, CEACAM6, CEBPB, CEL, CFB, CFP, CHAT, CHCHD10, CHCHD2, CHDH, CHI3L1, CHIT1, CHM, CHMP2B, CHORDC1, CHP1, CHRFAM7A, CHRM3, CHRNA4, CHRNA5, CHRNB3, CHRNB4, CHST1, CIB1, CISD1, CIT, CLK1, CLN3, CLOCK, CLSTN3, CLU, CMA1, CNBP, CNGA1, CNKSR3, CNNM2, CNR1, CNR2, CNTF, CNTN1, CNTN2, CNTNAP2, COASY, COL11A2, COL13A1, COL17A1, COL19A1, COL5A2, COMT, COPE, COPS5, COQ2, COX10, COX5A, COX8A, CP, CPLX1, CPOX, CRAT, CREB1, CRHR1, CRISP2, CRK, CRMP1, CRP, CRY1, CRY2, CRYAB, CRYZ, CSF1, CSF1R, CSF2, CSF3, CSMD1, CSNK1D, CSRP3, CST3, CTIF, CTNNA3, CTNNB1, CTNNBL1, CTNS, CTRL, CTSB, CTSC, CTSD, CTSK, CTSL, CTSZ, CUL1, CUL9, CUX1, CWC22, CX3CL1, CX3CR1, CXADR, CXCL12, CXCL8, CXCR4, CYBB, CYC1, CYLD, CYP17A1, CYP1A1, CYP1A2, CYP1B1, CYP20A1, CYP27B1, CYP2B6, CYP2C19, CYP2C9, CYP2D6, CYP2D7, CYP2E1, CYP3A4, CYP3A5, CYP4F3, DAPK1, DAPK2, DAPK3, DAXX, DBH, DBI, DBN1, DBNL, DCC, DCDC2, DCN, DCTN1, DCTN4, DCUN1D1, DDC, DDIT3, DDIT4, DDRGK1, DDX53, DECR1, DENR, DEPDC7, DGKD, DGKQ, DHDDS, DHRS11, DICER1, DLD, DLG1, DLG2, DLG4, DLGAP3, DLGAP4, DMPK, DMRT1, DNAJA2, DNAJB1, DNAJB6, DNAJB9, DNAJC1, DNAJC12, DNAJC13, DNAJC14, DNAJC5, DNAJC6, DNER, DNM1L, DNM3, DNMT1, DNMT3B, DOCK3, DPEP1, DPP4, DPP7, DPYSL2, DRAXIN, DRD1, DRD2, DRD3, DRD4, DRD5, DST, DTNBP1, DUSP2, DUSP26, DUSP8, DVL1, DYNLT3, DYRK1A, E2F1, EBF3, EBPL, ECD, EDN1, EEF1A1, EEF1A2, EEF2, EEF2K, EGF, EGFR, EGLN1, EGR1, EHHADH, EHMT1, EIF1, EIF2B1, EIF2B2, EIF2B3, EIF2B4, EIF2S2, EIF3A, EIF4A2, EIF4E, EIF4EBP1, EIF4G1, ELAVL1, ELAVL2, ELAVL4, ELF4, ELK3, ELOVL7, ENDOG, ENDOU, ENO2, EPHB1, EPHB2, EPHX1, EPHX2, EPO, EPRS1, ERBB2, ERBB3, ERCC6L2, ERG, ERN1, ESR1, ESR2, ESRRG, EXOSC6, EZH2, F12, F2, F2R, F2RL1, F9, FA2H, FAAH, FABP3, FADD, FAF1, FAIM2, FAM47E, FAM47E-STBD1, FAS, FASLG, FASN, FBP1, FBRS, FBXO2, FBXO41, FBXO42, FBXO48, FBXO7, FBXO8, FBXO9, FBXW12, FBXW7, FCER2, FCGR2B, FCGR3A, FCGR3B, FDXR, FEZ1, FFAR1, FGB, FGF1, FGF13, FGF18, FGF2, FGF20, FGF23, FGF8, FGF9, FGG, FHL5, FKBP10, FKBP1A, FKBP1B, FKBP2, FKBP3, FKBP4, FKBP5, FKBP7, FKBP9, FLNB, FLVCR1, FMR1, FN1, FOSL2, FOXA1, FOXA2, FOXO1, FOXO3, FPR2, FRY, FSD1, FSD1L, FSIP1, FST, FTH1, FTL, FTMT, FUBP1, FUS, FXN, FXYD1, FYCO1, FYN, FZD4, G3BP1, G6PD, GABARAP, GABARAPL2, GABBR1, GABPA, GAD1, GAD2, GAK, GAL, GALC, GALNS, GAP43, GAPDH, GAST, GATA2, GBA1, GBA2, GBF1, GC, GCG, GCH1, GDF1, GDF15, GDF5, GDNF, GET3, GFAP, GFPT1, GHR, GHSR, GIGYF2, GIP, GIT1, GJB1, GJB2, GJB6, GJC2, GK5, GLA, GLB1, GLI1, GLI2, GLIS1, GLP1R, GLRX, GLS, GLUD1, GLUD2, GLUL, GNAL, GNAQ, GNPDA2, GOLGA6A, GORASP2, GPC4, GPER1, GPNMB, GPR139, GPR143, GPR151, GPR158, GPR17, GPR3, GPR37, GPR37L1, GPR55, GPR6, GPR65, GPR78, GPR88, GPRC5C, GPRC5D, GPRC6A, GPX1, GPX4, GPX6, GPX7, GRAP2, GRIA2, GRIK3, GRIN1, GRIN2A, GRIN2B, GRIN2C, GRIN2D, GRK2, GRK3, GRK5, GRK6, GRM2, GRM3, GRM4, GRM5, GRM8, GRN, GRP, GSK3B, GSPT1, GSR, GSTA4, GSTK1, GSTM1, GSTM2, GSTO1, GSTO2, GSTP1, GSTT1, GTF2H1, GTF2H4, GTPBP6, H2BC12L, H3C1, H3C10, H3C11, H3C12, H3C2, H3C3, H3C4, H3C6, H3C7, H3C8, HAMP, HAPLN2, HAS2, HBG1, HCAR2, HCLS1, HCN1, HCN2, HCN3, HCRT, HCRTR1, HDAC1, HDAC2, HDAC4, HDAC6, HDAC9, HEATR3, HEPH, HERPUD1, HEXA, HFE, HGF, HIF1A, HIF3A, HIP1R, HIPK2, HIVEP3, HK1, HK2, HLA-A, HLA-B, HLA-C, HLA-DQB1, HLA-DRA, HLA-DRB1, HLA-DRB5, HLF, HMGB1, HMGXB3, HMOX1, HMOX2, HNF4A, HNMT, HNRNPA1, HOMER1, HOOK2, HOXD13, HP, HPD, HPGDS, HRH3, HS1BP3, HSD17B10, HSD17B13, HSD17B6, HSD17B7, HSD3B7, HSF1, HSP90AA1, HSP90B1, HSPA1A, HSPA1B, HSPA1L, HSPA4, HSPA5, HSPA8, HSPA9, HSPB1, HSPB2, HSPB3, HSPD1, HTR1A, HTR1B, HTR2A, HTR6, HTRA1, HTRA2, HTT, IAPP, ICAM1, IDE, IDUA, IFNAR1, IFNG, IGF1, IGF1R, IGF2, IGF2R, IGFALS, IKBKB, IL10, IL13, IL13RA1, IL17A, IL17D, IL18, IL1A, IL1B, IL1RN, IL23A, IL27, IL2RA, IL2RB, IL33, IL4, IL6, IL7, IL9, IMMT, INPP5F, INPP5K, INS, INSR, IP6K2, IREB2, ISG15, ISG20, ISYNA1, ITGA8, ITGAM, ITGB2, ITIH1, ITPKB, ITPR1, ITPR3, JTB, JUP, KANSL1, KCNA5, KCNIP4, KCNJ4, KCNJ6, KCNMA1, KDM6B, KDR, KEAP1, KHDRBS1, KHSRP, KIF2A, KL, KLC1, KLF4, KLF6, KLF9, KLHDC1, KLK2, KLK3, KLK6, KLK7, KMT2A, KNG1, KREMEN1, KRT10, KRT31, KRT7, L1CAM, LAD1, LAG3, LAMB2, LAMC2, LAMP1, LAMP2, LAMP3, LBP, LCLAT1, LCN1, LCN2, LDLR, LDOC1, LEP, LGALS1, LGALS3, LGALS4, LGMN, LGR5, LGR6, LHFPL2, LIF, LIFR, LIG4, LILRB1, LIN28A, LINC02210-CRHR1, LINGO1, LINGO2, LMNA, LMX1A, LMX1B, LOC102724334, LOC102724560, LOC107987479, LONP1, LPA, LPAR3, LPO, LRP1, LRP10, LRP2, LRP6, LRP8, LRPAP1, LRPPRC, LRRK1, LRRK2, LSAMP, LSM2, LTA, LTF, LY6E, LYPD5, MACF1, MAFF, MAG, MAK16, MANF, MAOA, MAOB, MAP1B, MAP1LC3A, MAP1LC3B, MAP1S, MAP2, MAP2K2, MAP2K6, MAP2K7, MAP3K11, MAP3K12, MAP3K13, MAP3K3, MAP3K5, MAP4K4, MAP6, MAPK1, MAPK10, MAPK14, MAPK3, MAPK8, MAPK8IP1, MAPT, MARCHF5, MARK1, MARK2, MAS1, MAT2B, MATN3, MBD2, MBD5, MBP, MC1R, MCAT, MCCC1, MCF2L, MCHR1, MCIDAS, MCL1, MCOLN1, MCPH1, MCTS1, MCU, MDGA2, MECOM, MED1, MEF2C, MEF2D, MEFV, MEGF8, MFAP1, MFGE8, MFHAS1, MFN2, MGAM, MGLL, MGMT, MICOS10-NBL1, MIDN, MIF, MINDY4, MIP, MKRN2, MLKL, MME, MMP1, MMP2, MMP3, MMP7, MMP8, MMP9, MMRN1, MOG, MOK, MPHOSPH6, MPO, MPRIP, MPZ, MRC1, MRGPRX1, MRGPRX3, MRGPRX4, MRPS30, MS4A6A, MSC, MSMB, MSRA, MSX1, MT-CO2, MT-CYB, MT-ND1, MT-ND2, MT-ND3, MT-ND5, MT1A, MT1B, MT1E, MT2A, MT3, MTA1, MTDH, MTFMT, MTHFD1, MTHFR, MTIF3, MTNR1B, MTOR, MTPAP, MTR, MTRR, MTTP, MTX1, MUL1, MVP, MX2, MYC, MYCN, MYD88, MYDGF, MYL4, MYO5C, MYOC, MZB1, NACC1, NAGLU, NANOS3, NAT2, NBL1, NCAPD2, NCAPG2, NCEH1, NCK2, NCS1, NCSTN, NDE1, NDFIP1, NDN, NDRG1, NDRG2, NDUFA1, NDUFA2, NDUFAF2, NDUFS3, NDUFS4, NDUFS7, NDUFV2, NECTIN2, NEDD4, NEDD4L, NEDD8, NEDD9, NEFH, NEFL, NEFM, NEIL1, NEK1, NELFE, NES, NEUROD6, NEUROG2, NFE2, NFE2L1, NFE2L2, NFKB1, NFKB2, NFKBIA, NGF, NGFR, NHS, NIF3L1, NKTR, NLN, NLRP1, NLRP3, NMD3, NMS, NNMT, NOCT, NOD2, NOL3, NOS1, NOS2, NOS3, NOTCH2, NOTCH4, NOX1, NOX4, NPAS2, NPC1, NPC2, NPDC1, NPEPPS, NPM1, NPM3, NPPA, NPPB, NPPC, NPTX2, NPY, NQO1, NQO2, NR0B2, NR1I2, NR1I3, NR2C1, NR3C1, NR3C2, NR4A1, NR4A2, NRF1, NRG1, NRGN, NRTN, NSF, NT5E, NTF3, NTF4, NTRK1, NTRK2, NTS, NUB1, NUBP1, NUCB1, NUCB2, NUCKS1, NUCLEOLIN, NUDT1, NUFIP2, NUP62, NUS1, NXF1, OBP2A, OCM, OGA, OGDH, OGG1, OMP, OPA1, OPN1MW, OPN1MW2, OPN1MW3, OPN3, OPN4, OPRL1, OPRM1, OPTN, OR10A4, ORAI1, OSMR, OXER1, OXR1, P2RX1, P2RX2, P2RX3, P2RX4, P2RX5, P2RX6, P2RX7, P2RY1, P2RY2, P2RY6, P4HB, PACRG, PAEP, PAFAH1B1, PAGR1, PAH, PAK1, PAK6, PAM, PANK1, PANK2, PAPOLA, PARK7, PARL, PARP1, PAWR, PAX4, PCMT1, PCNA, PCNT, PCP4, PDAP1, PDC, PDCD2, PDE10A, PDE1B, PDE4A, PDE7A, PDE7B, PDE8B, PDHA1, PDIA2, PDIA3, PDIK1L, PDPK1, PDSS1, PDSS2, PDXK, PDYN, PEA15, PEAK1, PEBP1, PECAM1, PEDS1, PEDS1-UBE2V1, PELI1, PENK, PER1, PFN3, PGK1, PGLYRP1, PGLYRP2, PGLYRP3, PGLYRP4, PGP, PHACTR2, PHB1, PHF1, PHLDA2, PHOX2B, PHYHD1, PIAS2, PICALM, PIEZO1, PIGC, PIK3C2B, PIK3CA, PIK3CB, PIK3CD, PIK3CG, PIN1, PINK1, PIP4P2, PITX2, PITX3, PKD1, PLA2G1B, PLA2G6, PLAG1, PLB1, PLD1, PLD2, PLEK, PLEKHM1, PLG, PLIN4, PLK1, PLK2, PLPPR1, PLXNA2, PLXNA4, PM20D1, PNMT, PNO1, PNOC, PNPLA6, PODXL, POLA1, POLB, POLDIP2, POLG, POLR1D, POMC, PON1, PON2, POTEF, POTEM, POU2F1, POU5F1, POU5F1B, PPARA, PPARD, PPARG, PPARGC1A, PPBP, PPID, PPIF, PPIG, PPIL1, PPIL2, PPIL3, PPIL4, PPIL6, PPM1H, PPP1R13L, PPP1R15A, PPP1R17, PPP1R1A, PPP1R1B, PPP1R2C, PPP1R9B, PPP2R2B, PPP3R1, PPP4C, PPY, PQBP1, PRDM2, PRDM6, PRDX1, PRDX2, PRDX3, PRDX5, PREP, PRKAA1, PRKAA2, PRKAB1, PRKACA, PRKACB, PRKAR1A, PRKAR1B, PRKAR2A, PRKCD, PRKCG, PRKD1, PRKN, PRKRA, PRL, PRNP, PROC, PROCR, PROK2, PROKR2, PROP1, PROS1, PRRX1, PRRX2, PRSS2, PRSS21, PRSS53, PRSS55, PSAP, PSAT1, PSEN1, PSEN2, PSENEN, PSG5, PSIP1, PSMA2, PSMB8, PSMB9, PSMC1, PSMC4, PSMD11, PSMD6, PSMG1, PSPH, PSPN, PTBP1, PTEN, PTGDR2, PTGER2, PTGER4, PTGES, PTGES3, PTGS2, PTH, PTK2B, PTN, PTPA, PTPN22, PTPN5, PTPN6, PTPRA, PTPRC, PTPRU, PTX3, PVALB, PXDNL, PYCARD, QDPR, QRSL1, QSOX1, RAB10, RAB1A, RAB1B, RAB29, RAB32, RAB35, RAB39B, RAB3B, RAB3IP, RAB4A, RAB6A, RAB6B, RAB7A, RAB7B, RAB8A, RABEP2, RAC1, RAD51, RAD51B, RAI1, RALBP1, RAN, RAP1B, RAP2B, RAPH1, RB1, RBM19, RBM3, RBMS3, RCBTB1, REG1A, REG3A, REL, REM1, REN, RENBP, RER1, REST, RET, RFC1, RGMA, RGS10, RGS2, RGS4, RGS9, RHEB, RHOT1, RHOV, RIC3, RIDA, RING1, RIPK1, RIPK3, RIT2, RMC1, RMDN1, RMDN2, RMDN3, RNASE1, RNASE4, RNF11, RNF146, RNF19A, RNF41, RNH1, ROCK1, ROCK2, ROS1, RPH3A, RPL14, RPL23A, RPL32, RPL6, RPS27A, RPS6, RPS6KB1, RPS8, RPSA, RRAS, RRAS2, RREB1, RRN3, RSPO2, RTL10, RTN1, RTN4R, RUNX1, RXRA, S100A10, S100A9, S100B, SAGE1, SALL1, SARM1, SART3, SAT1, SATB1, SATB2, SBNO1, SBNO2, SCARB2, SCD, SCG3, SCGN, SCLY, SCN1A, SCN2A, SCN8A, SCN9A, SEC14L2, SEC16A, SEC22A, SEL1L, SELE, SELENOH, SELENOP, SELENOT, SEMA5A, SEMA6A, SEPHS1, SEPTIN14, SEPTIN4, SEPTIN5, SERPINA1, SERPINA3, SERPINA5, SERPINE1, SERPINF1, SERPINF2, SESN2, SESN3, SETD1A, SETD2, SF3B1, SGCA, SGK1, SGSM3, SGTA, SH3BP5, SH3GL2, SH3RF1, SHC3, SHH, SHMT1, SHMT2, SHOC1, SI, SIAH1, SIGLEC7, SIGMAR1, SIPA1L2, SIRPA, SIRT1, SIRT2, SIRT3, SIRT5, SIRT7, SIT1, SKIL, SKP1, SLC11A1, SLC11A2, SLC14A2, SLC16A1, SLC16A7, SLC17A6, SLC18A2, SLC18A3, SLC19A1, SLC1A1, SLC1A2, SLC1A6, SLC20A2, SLC22A1, SLC22A5, SLC25A27, SLC25A28, SLC25A3, SLC2A1, SLC2A13, SLC2A14, SLC2A4, SLC2A6, SLC2A9, SLC30A10, SLC33A1, SLC39A2, SLC39A8, SLC40A1, SLC41A1, SLC45A3, SLC50A1, SLC52A2, SLC6A11, SLC6A13, SLC6A2, SLC6A3, SLC6A4, SLC6A8, SLC7A1, SLC7A11, SLC7A5, SLC8A1, SLC8A3, SLC8B1, SLCO6A1, SMARCA1, SMG1, SMN1, SMN2, SMPD1, SMPD2, SMPD3, SMS, SMUG1, SNAP23, SNAP25, SNCA, SNCAIP, SNCB, SNCG, SNRNP70, SNRPF, SNX3, SNX6, SOAT1, SOCS3, SOD1, SOD2, SOD3, SORL1, SOST, SOX2, SOX6, SP1, SPAG11A, SPAG11B, SPG7, SPHK1, SPN, SPP1, SPPL2C, SPR, SPRY1, SPTBN1, SPTSSB, SPZ1, SQSTM1, SRA1, SREBF1, SRGAP3, SRRM2, SRY, SST, ST13, ST3GAL2, ST8SIA3, ST8SIA4, STAT1, STAT3, STAT4, STBD1, STH, STIM1, STK35, STK39, STMN2, STUB1, STX1B, STX6, STXBP1, STXBP3, SUCLA2, SUGT1, SV2B, SV2C, SYBU, SYN3, SYNJ1, SYNM, SYP, SYT11, SYT17, SYVN1, TAC1, TACR1, TAF1, TAL1, TALDO1, TAOK2, TAP1, TARDBP, TAS1R2, TAS2R13, TAS2R38, TBC1D5, TBC1D9, TBK1, TBP, TBX4, TBXAS1, TCEANC2, TCF3, TCIM, TCL1B, TCOF1, TEF, TET1, TET2, TF, TFAM, TFB1M, TFB2M, TFDP2, TFEB, TFR2, TFRC, TGFB1, TGFB2, TGM2, TGS1, TH, THAP1, THBS1, THOP1, THY1, TIAL1, TICAM2, TIGAR, TIMM23, TIMM8A, TIMP1, TIMP2, TIMP3, TINAGL1, TIPE2, TKT, TLCD3B, TLE5, TLN1, TLR2, TLR4, TLR9, TLX2, TM7SF2, TMBIM6, TMC3, TMED10, TMED7, TMED7-TICAM2, TMED9, TMEM106B, TMEM163, TMEM175, TMEM229B, TMEM230, TMEM59, TMPRSS6, TMPRSS9, TNF, TNFRSF14, TNFRSF1B, TNFRSF4, TNIK, TNK2, TNKS2, TNMD, TOMM20, TOMM40, TOR1A, TOR2A, TOX3, TP53, TP63, TPCN2, TPH2, TPM1, TPO, TPPP, TPSD1, TPSG1, TPT1, TPTE2, TRAF2, TRAF6, TRAM1, TRAP1, TRAPPC2L, TRAPPC4, TRAT1, TREM1, TREM2, TRH, TRIB3, TRIM10, TRIM13, TRIM17, TRIM27, TRIM3, TRIM32, TRIM41, TRIM9, TRPC1, TRPC6, TRPM2, TRPM7, TRPV1, TRPV6, TSC2, TSPO, TST, TTR, TUBA1A, TUBA4A, TUFM, TUSC2, TWNK, TXN, TXNIP, TXNRD1, TXNRD3, TYMS, TYR, TYROBP, TYW1B, UBAC1, UBB, UBC, UBE2K, UBE2L3, UBE2V1, UBE3A, UBQLN1, UBQLN2, UBTF, UCHL1, UCHL3, UCN, UCP1, UCP2, UGT1A9, ULK1, UMOD, UNC13C, UQCRFS1, UQCRH, USO1, USP1, USP10, USP13, USP15, USP24, USP25, USP3, USP30, USP37, USP40, UTRN, UTS2R, VAPB, VCAM1, VCP, VDAC1, VDR, VEGFA, VGF, VHL, VIM, VIP, VIPR1, VIPR2, VN1R1, VPS11, VPS13C, VPS26A, VPS29, VPS35, VPS41, VSNL1, VSX1, WAS, WASF2, WASHC1, WBP1L, WFS1, WNT1, WNT3, WNT4, WNT5A, WWOX, XBP1, XIAP, XK, XPO5, XPR1, XRCC1, XRCC3, XYLT2, YKT6, YOD1, YWHAE, YWHAG, YWHAH, YWHAZ, ZFP90, ZFPM1, ZFYVE26, ZGLP1, ZGPAT, ZNF165, ZNF184, ZNF253, ZNF436, ZNF512B, ZNF569, ZNF629, ZNF646, ZNF746, ZNF763, ZP3, ZSCAN21, ZUP1

Column: 13073_2026_1752_MOESM7_ESM.xlsx-Thrombophilia-Gene
Genes (154): A2M, ABO, ACAD8, ACE, ADAMTS13, ADIPOQ, AGER, AGGF1, AHR, AK3, ALB, ANK1, ANXA2, ANXA5, APC, APOB, APOE, APOH, ARCN1, ASRGL1, ATXN3, BLOC1S2, BMAL1, BRCA1, BRCA2, C1QBP, C3, CBS, CD46, CD59, CEACAM3, CEACAM5, CEACAM7, CFH, CLOCK, CORO7, COX8A, CPB2, CRP, CXCL8, CYP2C9, DLD, EGFR, ELF3, ENTPD1, EPB42, ESR1, F10, F11, F12, F13A1, F2, F2R, F2RL2, F3, F5, F8, F9, FAH, FCGR2A, FGA, FGB, GATA2, GH1, GSTP1, GTPBP1, HABP2, HMGB1, HMOX1, HPSE, HRG, IFNA1, IFNA13, IFNG, IGFBP1, IL1A, IL1B, IL23A, IL6, ITGB3, JAK2, KLK3, LBP, LOC102724560, LPA, LSP1, MARCHF1, MBL2, MFGE8, MGP, MOK, MPO, MTHFR, MTRR, MUC16, MYD88, NOS3, NR1I2, P4HB, PADI4, PC, PDPN, PF4, PIGA, PLAT, PLG, PLSCR1, PPBP, PPP1R3B, PPP1R3C, PRH1, PRH2, PROC, PROCR, PROS1, PSD4, PSG2, PTEN, REN, SCD, SCT, SDC1, SELP, SELPLG, SERPINA10, SERPINB2, SERPINC1, SERPIND1, SERPINE1, SERPINF1, SERPINF2, SERPING1, SH2B2, SLC25A10, SLC4A1, SLC52A2, SMPD1, SPTA1, SPTB, STAT4, STS, TAT, TBXAS1, TCF21, TFPI, TGFB1, TGFB2, THBD, TLR9, TNF, VEGFA, VKORC1, VWF, WDHD1

Column: 13073_2026_1752_MOESM7_ESM.xlsx-MI-Gene
Genes (724): AADAT, ABCA1, ABCA7, ACE, ACHE, ACKR3, ACSF3, ACTB, ADA, ADA2, ADAM10, ADCYAP1, ADIPOQ, ADIPOR1, ADORA2A, ADRA1A, ADRA2B, AFF1, AFG3L2, AGER, AGT, AGTR1, AHR, AHSA1, AIMP2, AKAP13, AKAP5, AKT1, AKT2, AKT3, ALDH18A1, ALOX15, ALOX5, ANK3, ANP32A, APC, APH1A, APLN, APMAP, APOA1, APOE, APP, ARC, ARHGAP32, ARHGEF7, ARID3B, ARSA, ARSD, ASCC1, ATCAY, ATF4, ATN1, ATP2A1, ATXN1, ATXN3, AVP, BACE1, BCHE, BCL2, BDNF, BECN1, BHMT, BIN1, BMP1, BMPR1A, BRCA1, BRCA2, BRS3, BTG3, C1orf52, C3AR1, C4A, C5AR1, C9orf72, CACNA1C, CADM1, CALB1, CALML5, CALY, CAMK4, CAMTA1, CAPN1, CAPN2, CARTPT, CASP1, CASP2, CASP3, CASP6, CAT, CAV1, CCHCR1, CCL11, CCL2, CCL3, CCN2, CCNA2, CCND1, CCR1, CCR2, CCR3, CD40, CD44, CD74, CDH1, CDK13, CDK20, CDK5, CDK5R1, CDK9, CDKL1, CDKL5, CETN1, CFD, CFP, CHAT, CHD1, CHD2, CHI3L1, CHMP2B, CHRM1, CHRNA2, CHRNA4, CHRNA7, CHRNB2, CLCN1, CLEC11A, CLOCK, CLU, CNR1, CNR2, CNTF, COASY, COMT, COPS5, CORT, CP, CPA1, CPE, CPEB1, CPLX1, CPLX2, CPT1A, CREB1, CREBBP, CRHR1, CRK, CRTC1, CSF1, CSF1R, CSF2, CSF3, CSN2, CTF1, CTNNB1, CTSB, CTSK, CUX1, CX3CL1, CX3CR1, CXCL8, CXCR6, CYBB, CYP1A2, CYP1B1, DAGLA, DAPK1, DCX, DEAF1, DECR1, DGCR8, DIO3, DISC1, DKK1, DLG2, DLG4, DNAH8, DNMT1, DNMT3A, DPP4, DPYSL2, DRD1, DRD2, DTNBP1, DYRK1A, ECM1, EDN1, EDNRA, EEF2K, EGR1, EHMT1, EIF2AK2, EIF2AK3, EIF2AK4, EIF2B1, EIF2B2, EIF2B3, EIF2B4, EIF2B5, EIF2S2, EIF4E, ELOVL3, ENDOU, ENTPD1, EPCAM, EPHB2, EPO, ERAP1, ERBB4, ESCO1, ESR1, ESR2, EXOSC6, EZH2, FAN1, FANCD2, FAS, FFAR1, FGF14, FKBP5, FKRP, FLVCR1, FMR1, FNDC5, FOLH1, FOXM1, FRMPD4, FTMT, FUS, FYN, GABPA, GABRA2, GABRA5, GAD1, GAL, GCG, GDI1, GFAP, GH1, GIP, GIT1, GJA1, GJB2, GLP1R, GLUL, GNE, GOLGA6A, GPR42, GPR85, GPT, GPX1, GPX4, GRAP2, GRIA1, GRIA2, GRIN1, GRIN2A, GRIN2B, GRIN3A, GRM2, GRM3, GRM5, GRN, GRP, GRPR, GSK3B, GSTK1, GSTM1, GSTO1, GSTT1, GUCY2C, HCRT, HDAC1, HDAC2, HDAC3, HDAC4, HDAC6, HDAC8, HDAC9, HEATR3, HGSNAT, HIF1A, HIP1R, HIVEP2, HLA-B, HLA-DPB1, HLA-DQB1, HMGB1, HNF4A, HOMER1, HOXD13, HP1BP3, HRH3, HSD11B1, HSD11B2, HTR1A, HTR2A, HTR4, HTR6, HTR7, HTT, IAPP, IDE, IDS, IFNB1, IFNG, IGF1, IGF2, IGFALS, IGFBP7, IGSF6, IL10, IL12A, IL17A, IL1A, IL1B, IL1RN, IL23R, IL3, IL4, IL6, ILK, ING1, INPPL1, INS, INSR, IRAK1, IRS1, ITGAM, ITGB2, ITM2B, ITPR1, JPH3, KALRN, KAT5, KCNA1, KCNIP3, KCNJ11, KCNK10, KCNK2, KCNMB2, KCNQ2, KCNQ3, KIDINS220, KIF17, KL, KLF9, KLK8, KLRC4, KMT2A, KNG1, KRAS, LAG3, LAMC2, LBR, LCN2, LEP, LGALS1, LGALS3, LGALS4, LGI1, LILRB1, LIN28A, LINC02210-CRHR1, LINGO1, LNPEP, LPAR2, LRBA, LRFN2, LRG1, LRRC4, MAGI2, MAOB, MAP2, MAP2K7, MAPK1, MAPK14, MAPK3, MAPK8, MAPT, MAT2B, MATK, MBTPS1, MCIDAS, MDK, MECP2, MEFV, MIF, MIP, MLH1, MLH3, MME, MOG, MPHOSPH6, MPO, MPZ, MSC, MSH2, MSH6, MT-CO1, MT-CO2, MT-CO3, MT-ND1, MT-ND4, MT-ND5, MT-ND6, MTOR, MTR, MYD88, MYORG, NAGLU, NCF1, NCOR1, NCSTN, NDRG2, NECTIN3, NEFM, NES, NFE2L2, NFIA, NFIB, NFIC, NFIX, NFKB1, NGB, NGF, NGFR, NLGN1, NLRC4, NLRP1, NLRP3, NMU, NOS1, NOS2, NOS3, NOTCH3, NPAS4, NPPA, NPS, NPY, NQO2, NR1D1, NR2F1, NR3C1, NR3C2, NR4A1, NR4A2, NRBF2, NRG1, NRGN, NSFL1C, NT5E, NTF3, NTN1, NTNG2, NTRK1, NTRK2, NUBP1, NUCB2, NUFIP2, NUP43, OAT, OFD1, OGA, OPN1LW, OPN5, OPRM1, PAEP, PAG1, PAH, PAM, PANX1, PARP1, PAX6, PCBP4, PCSK1, PDE1B, PDE2A, PDE4A, PDE4B, PDE4D, PDE5A, PDGFB, PDGFRB, PDK1, PERCC1, PGPEP1, PHF1, PICALM, PIK3CA, PIK3CB, PIK3CD, PIK3CG, PIK3R1, PINK1, PKM, PLA2G4A, PLA2G6, PLAT, PLD1, PLD2, PLEK, PLXNA4, PMS1, PMS2, PNOC, POFUT3, POLDIP2, POLG, POMC, PPARA, PPARD, PPARG, PPARGC1A, PPM1K, PPP5C, PPT1, PRCP, PRKAA1, PRKAA2, PRKAB1, PRKAR1B, PRKCA, PRKCB, PRKCD, PRKCG, PRKG1, PRKN, PRLH, PRMT2, PRNP, PROP1, PROS1, PRRT2, PRTN3, PSAP, PSEN1, PSEN2, PSMC6, PTEN, PTGS1, PTGS2, PTK2B, PTPA, PTPN1, PTPN4, PTPN5, PTPRC, PTPRG, PTPRZ1, PVALB, PYCARD, QPCT, RAB4A, RAC1, RACK1, RAF1, RANBP9, RAP1GDS1, RAPGEF3, RAPGEF4, RARA, RARRES2, RBBP4, RBP1, RCAN1, RCBTB1, REEP2, REL, RELN, REM1, REN, REST, RHO, RIPK1, RNF19A, RNF34, RPS20, RPS6KA3, RPS6KB1, RYR2, S100A1, S100A10, S100A9, S100B, SCN2A, SCN8A, SDF4, SDHD, SELENBP1, SEMA4A, SERPING1, SFTPA1, SHANK1, SHANK2, SHBG, SIGMAR1, SIM1, SIM2, SIRT1, SIRT3, SLC12A5, SLC16A7, SLC17A5, SLC17A6, SLC17A7, SLC18A3, SLC1A2, SLC20A2, SLC25A13, SLC25A27, SLC29A1, SLC30A3, SLC39A13, SLC6A3, SLC6A4, SLC6A7, SLC8A3, SLCO6A1, SLF2, SMAD2, SMPD1, SMUG1, SNAP25, SNCA, SNX6, SNX8, SOD1, SORL1, SORT1, SPAST, SPG7, SPHK2, SPP1, SPRR2A, SQSTM1, SRPK2, SSTR4, ST3GAL4, STAT1, STAT3, STAT4, STAT5A, STAT5B, STH, STIP1, STRN4, STS, STUB1, STX1A, STX2, SUCLA2, SV2A, SYN1, SYNJ1, SYNM, SYP, TAAR1, TAC1, TACR1, TARDBP, TBK1, TCN1, TERT, TFAM, TGFB1, TGFBR2, TGM5, TH, THRA, TIAM1, TICAM2, TJP1, TLE1, TLR2, TLR4, TMED7, TMED7-TICAM2, TMED9, TMEM106B, TMEM94, TMX1, TNF, TNFRSF1A, TNFRSF6B, TNFSF13B, TOMM40, TP53, TP63, TPM3, TPPP, TRAM1, TREM2, TRIM72, TRPC1, TRPM2, TRPV1, TRPV4, TSN, TTBK1, TTC3, TUBA4A, TWNK, TXN, TXNIP, TXNRD3, TYROBP, UBAC2, UBB, UBE2B, UBE2K, UBQLN2, UGT1A1, VAMP1, VCP, VEGFA, VGF, VPS13A, VPS35, WDHD1, WNT1, WWC1, XPR1, ZDHHC17, ZGLP1
